Gene lists read by software from the paper's tables and supplementary files (Rummagene). Names were converted to human gene symbols, whatever the organism studied; row order is not kept.

Genes (141): NDUFA8, HSPD1, SUCLG2, MRPL18, AK3, MRRF, NDUFA10, MRPL28, NDUFB9, HINT2, GCDH, MRPL40, MRPS23, RMDN1, CS, CYBA, MRPL17, BCKDK, ECHS1, ALDH1B1, HSPA9, ATP5F1D, MMAB, PRDX3, MRPL11, COX5A, HSD17B10, ATP5F1A, MRPS34, COQ6, PDHB, HIBCH, SUCLG1, DLAT, MRPS9, ACADM, ACP3, ACAD9, GOT2, MRPL37, MRPS27, UQCRC1, NDUFB6, PNPT1, ETFB, PPIF, MCCC2, LYRM7, IARS2, HSDL2, OXCT1, DARS2, LETM1, ETFA, MRPL15, TRAP1, NDUFV2, MDH2, COXFA4, NIPSNAP1, TFAM, NFU1, NDUFB10, MRPL9, MT-CO2, COX5B, ALCAM, HADH, CMC1, NDUFS3, PMPCB, MRPS31, POLDIP2, ACADS, ATP5MF-PTCD1, COX6C, CYC1, SCO1, PPT1, ACAA2, IBA57, PPA2, IDH2, C1QBP, NIPSNAP2, COQ9, FH, NT5DC2, MRPL45, SLC25A3, COX4I1, TFB2M, UQCRC2, SUCLA2, SSBP1, ATP5PB, ATP5ME, GATD3, ALDH18A1, ABHD10, CLPX, RHOT1, SHMT2, CTSZ, AK4, MRPL16, RNASET2, TXNRD2, DAP3, ATP5PD, TIMM44, PYCR2, ALDH2, MRPL1, CTSD, OCIAD2, ETHE1, ATP5PO, DECR1, MRPL13, ACAT1, NDUFA9, MRPL47, IFI30, LONP1, GRPEL1, MAN1A2, DLST, AARS2, DBT, MRPS22, ATP5MG, TRMT10C, NDUFS4, MTRES1, TUFM, DLD, IVD, LRPPRC, UQCRB, MRPS7
Column: pone.0284026.s006.xlsx-Sheet2-S3_Table_Significantly_modulated_autophagosome-associated_proteins_in_Leishmania-infected_M_compared_to_rapamycin-treated_L_dTHP-1
Caption: 4. Between Leishmania- and rapamycin-induced autophagy, 146 autophagosome-associated proteins were significantly modulated (Table 2, **S3 Table**)  Significantly modulated autophagosome-associated proteins in Leishmania-infected (M) compared to rapamycin-treated (L) dTHP-1.(XLSX)  Click here for additional data file

Genes (1655): DNAJC19, SFXN1, SRSF3, PAICS, VDAC1, ANXA11, G3BP1, MRPL44, HACD2, SUN2, NME6, BDH1, GANAB, SPTLC1, MBLAC2, RAP1B, RBM39, TYROBP, DHRS7, ARSB, IST1, TPST2, NCEH1, TBL2, COL6A1, LGALS8, PUF60, EIF4A3, DHCR7, CS, ADAM10, ARHGAP15, ENO1, RPL13, GCN1, LDHB, CD70, DDX28, MYDGF, ITGAM, MYO1F, TIMM29, MAN1B1, PBXIP1, BPNT2, MRPL45, CAPZA1, NENF, TSFM, LEMD2, DNM1L, ARMC10, SIL1, PCYOX1L, SLC16A1, SFXN3, RPL3, ABI1, ATP6V1H, SAMHD1, ALG1, SQSTM1, ITGB2, HNRNPC, ROCK1, NAAA, MRPS7, SUB1, GPC4, EXOC2, NDUFA5, VAMP4, MMP9, CD36, TFAM, RALB, RMDN3, TFB1M, EWSR1, RPL27A, SNRPD2, PLEK, RPS23, RPS7, SSBP1, HNRNPAB, CRTAP, HIGD1A, MIMS1, LRPPRC, ATP6V1B2, TMEM126B, UGGT1, QPRT, BAG2, BNIP1, PTGR3, RBM3, RPL31, BORCS5, VAT1, RDH11, SNRNP70, MCU, HLA-C, NME3, MSN, SLC4A2, KGD4, OSTF1, RP2, MRPS31, CPT2, ATP5ME, SEPTIN8, CHMP2A, TOR1B, SF3B1, SLC25A22, DIAPH1, EFHD2, ATP5PD, YWHAH, CYB5B, AAK1, COL23A1, GOLGA2, ST6GALNAC4, ACOX3, PPIC, OGFOD3, RPL6, PLXNB2, NRP1, SCFD1, FARSB, COPB1, PHB2, AP2A2, ATP6V1D, IDH3B, NEU1, SLC67A1, PYM1, SLC25A15, NDUFAF3, HINT2, PTCD3, UQCRB, CYP20A1, STOM, ARHGAP45, GALNS, LETM1, SQOR, FMNL2, CTSA, MOSPD2, ME2, SCARB2, RPL34, EDEM3, ITGAV, ALCAM, CAPZB, AP1S2, ERMP1, TMUB1, PHB1, GATM, DOCK8, LMNB1, DPM1, NDUFB6, LILRB4, MTHFD1, CDC50A, SF3A3, SARNP, ALDH5A1, SH3BGRL, PPIA, PREB, UBAP2L, HNRNPA2B1, ELOVL1, PKM, EXOC7, RPS9, LRRC25, RMDN1, HMGCR, LGALS9, CCT2, EHD4, CPQ, FCAR, IVD, FLOT2, HYOU1, ALDH18A1, RPS5, NCSTN, NUP155, HOMER3, ALYREF, TGFB1, PSEN1, CANX, GOLM1, SLC44A1, BZW1, NDUFB9, APOO, SRPRA, NUDT9, SPCS2, IFI16, CPM, PLIN3, OLA1, TMEM135, SYNGR2, RDH14, ATP5PB, FOXRED1, FDXR, HSPA5, GALNT2, PECAM1, TSPO, CCDC51, NDUFS8, LAMTOR1, PSMB4, MTX2, MCCC1, C1QBP, SMARCA5, LAMTOR5, TCIRG1, RAB5C, SPCS1, RACK1, RPS13, FGR, MRPS28, DDOST, CD14, MRPS35, ATP6AP2, APOE, MOGS, ARHGAP30, FKBP15, FSCN1, MRPS34, HSD17B4, PPT1, ERLIN2, LIMS1, OXCT1, RCC1L, AHNAK, NUDT21, BCAP31, CERS6, ADAM9, HVCN1, RPS3, CTSG, SLC25A20, ACADSB, MYO6, TXNL1, CHID1, EXOC4, EFR3A, VTI1B, PPIB, PTPN1, ATP1B1, CTSH, LONP1, H2BC14, SNX3, SERBP1, STX3, TOR1AIP1, CHMP1A, AGPAT5, HIBADH, SLC27A4, IGF2R, LCLAT1, AGPAT2, MYO18A, DOCK2, ABHD11, ERO1A, EMC3, NDUFS2, SNX11, MSRA, COA3, DIPK2A, KARS1, SLC2A1, C6orf120, TM9SF2, OAT, YARS1, DNAJB11, AHCY, G6PD, FKBP8, MMAB, GPA33, EMC10, NDUFAF2, LYN, HDGF, HARS2, PCCB, RPN1, CORO1C, SDHB, NAGA, LRRC57, DECR1, PCMT1, UFC1, GSTP1, FUS, HMGB3, COL6A2, TMEM63A, RPL4, SLC35E1, NECAP2, TXNDC15, GTF2I, TST, CES1, SNX6, RPN2, RPL19, PIP4P2, NDUFAF4, CAB39, MCEMP1, RHOT1, CALR, MYADM, DDX5, SCP2, PEX11B, AIFM1, FYN, NUP205, ARCN1, CYB5A, TMEM205, HSPD1, ABHD16A, TARS2, ACTR2, RPL21, PARP1, EMC2, PTPRK, STX7, HMGCL, SRC, FCGRT, CTSS, TIMM21, LAMTOR3, CLEC5A, GOSR1, CD300A, AGTRAP, TFB2M, ILK, A2M, ATP6V0A1, IMMT, TPM3, SLC16A3, NDUFS7, MCAT, IL6ST, ATP6V1E1, SUCLG1, ATP5F1A, APOOL, SEL1L, AP2M1, BST1, NNT, TGOLN2, APBB1IP, ARHGAP1, MRPS23, GOSR2, CD82, DTYMK, GPD2, GNAQ, TOP1, VCP, CAPG, HNRNPD, ATP5F1B, NIBAN2, SDF2, ARHGDIB, PDCD6, DNAJB12, ECH1, APEX1, PTPMT1, RAB13, PDPR, SEC62, HSP90AB1, LSS, PSMA4, APC2, SERPINH1, REEP5, ERO1B, RANBP1, SLC37A2, PDK3, CSK, TOMM70, COLGALT1, PC, LCP1, SDCBP, ARHGDIA, HP1BP3, VARS1, CYC1, MRPL1, PIP4K2A, LBR, MRPL38, RCC1, AP1G1, ASAH1, CAT, ARMC1, PGAM5, PABPC4, FAM20C, INPP5D, PNPLA6, C8orf82, UXS1, PAK2, TUBB6, PRDX3, CCDC47, SF3A1, RCC2, PACC1, EVL, YIPF4, DECR2, PLOD1, LAPTM5, P3H1, GET3, SCAMP4, MTDH, ARL8B, COQ9, PDHA1, CDV3, CORO1A, RFT1, EMC7, STX4, NIPSNAP1, SURF4, RAB2A, RAB4B, IFNGR1, PDLIM4, LUC7L2, TKT, CD81, GUSB, CCT5, PSMA1, PDIA3, DDRGK1, HNRNPU, ETHE1, MDH2, SGSH, LRCH4, PI4K2A, RAB4A, PDHB, GTPBP10, TMEM119, EHHADH, SCAMP1, CSTB, AP2S1, H4C1, SSR4, IDH2, RAB31, RPS19, EIF2S2, MDH1, QRSL1, RPL24, PRDX6, ACAA2, AGRN, NDUFA10, H1-10, GNPAT, CTDSP1, GNS, PRCP, ACSL1, RUFY1, PSME2, AKAP7, SLC1A4, RAC2, PDHX, GNA11, TRAPPC4, RPL35, ZMPSTE24, MRPL16, PNPT1, YWHAB, CD47, SPTAN1, RHOT2, MGAT2, XRCC5, CLYBL, UTRN, ACADM, CCT8, AP1B1, AP3S1, CD33, STX12, KDSR, COPA, ITGA5, SLC25A11, PTRH2, ZYX, MYO1B, CLN6, CD44, PSMA6, VIM, NAPG, UFL1, DDAH2, SEPTIN6, CYB5R1, TIMMDC1, RPS25, MRPL22, PDP1, MTHFD2, MAGT1, MRPL47, EMC4, MCFD2, NDUFB10, GLG1, CKAP4, SCO2, HSD17B12, COPG1, ASPH, ACADVL, EMC8, SNRPE, TOR4A, MTHFD1L, CHPF2, PGRMC1, HSCB, FNDC3A, TRAP1, MRPL3, CYCS, BCL2L1, TPP1, DRG1, GLO1, NDUFAF1, ATP1A1, TRMT10C, XRCC6, TMEM41B, RPS15, DDX46, CD74, CCDC63, TUFM, PTBP1, FLOT1, DHCR24, RAB1B, HEXB, SH3GLB1, CLPTM1, YWHAG, MAN2B2, ANPEP, BAD, MRPS15, RTN4IP1, LMNB2, DNM2, CSF1R, RCN1, TREX1, YWHAZ, SF3B2, MACROH2A1, HSD11B1, GNA14, MBP, VAV1, CLTC, PTGS1, CACYBP, NDUFA9, AUP1, AP2B1, YIPF3, TMPPE, STK10, LGALS3, IQGAP1, IL4I1, CLEC11A, GLB1, MRPL11, LRPAP1, RPL12, FKBP3, MARCKS, ANXA4, STX8, RAB18, COX6C, HMOX1, COX5B, ABHD10, MRPL39, PLD3, SIGMAR1, AFG3L2, COMT, SPTB, SLC1A5, ATL2, FKBP2, HNRNPM, IDH3G, GADD45GIP1, TOLLIP, DLST, EIF4H, SPPL2A, ACAA1, FASTKD4, SLAMF8, DEF6, CNPY2, FAR2, RTN3, CCDC134, SLAMF6, SCAMP3, HEXA, THBD, ISOC2, SEC63, SLC12A9, PRKCD, MTCH1, RPL26, DNAJA2, PCNP, CARD19, UQCR10, GPNMB, PCK2, NDUFV2, GUK1, DHODH, ESYT1, CTSC, RPL35A, EPDR1, EDF1, FAF2, PPIF, PARVG, PHGDH, ATP2A3, STT3B, OCIAD1, RPS20, XPO1, EEF1D, NSF, HSD17B10, DARS2, PYCR1, SSRP1, HS2ST1, SSR3, SARS2, ACTN4, HLA-E, NUMB, ALDH3A2, YBX1, UQCRQ, EMB, MARCKSL1, SEC61B, PEX13, SYNCRIP, TMEM11, RPL7, NDUFS3, NT5DC3, SLC25A32, GRAMD4, ABHD12, ACOX1, ALDH9A1, POGLUT3, CAPZA2, NARS1, HSPA9, PLEC, CNN2, SUCLA2, RPS6, TMED4, DLAT, CA2, CHP1, MRPS18B, ITGB7, SRP9, SLC25A24, APMAP, POGLUT1, HSD17B11, TBC1D10B, HLA-B, SEPTIN3, TMEM87B, RPS15A, ATP5F1C, PDIA4, ATP6V1A, NUCB1, DBT, LRCH1, LACTB2, EEF1G, COTL1, SUCLG2, CLPTM1L, CMPK1, TPI1, TIMP1, PYCR2, FAHD1, ANXA1, MGAT1, MYL6, ATP13A3, RPL10, FTL, AGPS, AGMAT, GM2A, SMAP2, PLGRKT, RSU1, GBA1, IDH3A, CNOT1, RDH13, MRPL43, ACOT8, ABCB7, HRAS, RNH1, NAXE, RAB7A, ATP5MG, VDAC2, H1-0, SLC30A1, GLRX5, CTSD, MAN1A1, TEX264, HSDL2, SOD2, MAN1A2, CHMP3, SNAP29, DUT, TAPBP, ATP6V0D2, ARPC5L, RAB21, COX20, OXA1L, TYK2, SACM1L, STK11IP, TMED10, RPSA, PGK1, TALDO1, TMPO, LACTB, CYRIB, RARS2, RAB5A, ERLIN1, HSPA13, NAA50, GNAI2, RAB35, PFDN2, ERP29, COASY, HSPA6, RAB10, EHD1, FUNDC2, CNP, PRXL2A, SIAE, MYO1E, LASP1, ACTBL2, KPNB1, NDUFB5, NRAS, GPAA1, PUS1, HACL1, MRPS5, CD109, HSP90B1, RPL22, PTGES2, DCTN2, ANXA6, IPO5, TMEM109, CORO1B, RUVBL2, PDLIM7, TXN, RAB5B, PRKDC, LPCAT2, CYP2S1, DOCK10, RALA, MRPS22, RPS6KA1, VPS29, SF3B6, IL10RB, PSMA2, RFTN1, DNAJC10, RTN4, SEPTIN9, ANXA5, RPL30, SH3BP1, SLC43A3, TECR, ANTXR2, KTN1, TPD52L2, SEPTIN1, VPS35, PLOD3, CYBA, ARSD, FAM3C, ALDH1L2, TXNDC5, CLPX, H1-4, HNRNPR, STIP1, MRPL9, EEF1B2, SNRPD3, RPL23A, OGDH, NUP54, VDAC3, CD99, OCIAD2, ZC3HAV1, P4HA1, SLC25A6, SNAP23, SHMT2, MYH14, SPTBN1, NDUFA8, BASP1, CLTA, EPB41L2, LRRC59, AGA, RUVBL1, REPS1, PDIA6, B3GAT3, RPL38, LIPA, DNAJA3, ALDH3B1, PA2G4, TUBA3E, MMUT, HIBCH, TAP2, F11R, CMC1, CALU, MRPL15, CCDC90B, EIF4E, DPYSL2, FDFT1, ARL8A, PDCD6IP, DAD1, GATD3, RER1, MAN2A1, COXFA4, STMN1, STOML2, HAX1, GRSF1, ATP6AP1, VAPA, NECTIN2, PICALM, SAMM50, VAMP2, SLIRP, FERMT3, FHOD1, CAPNS1, NCLN, TMX2, H1-5, RAB8A, PVR, RPS24, GNB4, SPP1, SDF2L1, HLA-A, CLPB, AP1M1, NOTCH1, GOLIM4, PNP, ARPC2, SCAMP2, RRAS, YME1L1, STX10, TMEM43, HCCS, CPT1A, HMGN5, CARS2, MRPL58, MNDA, PRDX4, SCO1, EBAG9, PCYOX1, DNAJC3, SEPTIN11, MPG, H2BC15, SNRPA1, RPS2, P4HB, MTRES1, NPM1, SUMF2, MRPS2, CLCN7, TOMM22, PRDX2, TMEM33, GOT2, ATL3, LMAN2L, CMAS, LRRC8C, CSE1L, KYAT3, HTRA2, FKBP9, ITPR1, NLN, ERGIC2, ALG5, DEK, RPL29, NUP210, ATP2B4, PCBP1, ILF3, HMGB2, EEPD1, WAS, RPLP2, KHDRBS1, TMT1B, ACP2, VPS28, RNASET2, PTPN6, PFN1, CERS2, BCKDHA, SLC25A19, LAMTOR2, ERGIC1, RAP2C, RPL10A, ITGAL, TESC, GNB2, ATP5F1D, UBR4, TMED2, NDUFS4, RBM14, CLPP, CCDC124, ETFA, CCT6B, VAMP8, BCL2L13, PIP4P1, PTPRJ, MAPRE1, CPOX, ATIC, MTFP1, EPB41L3, CLCC1, DBNL, COQ6, U2SURP, SCPEP1, LYPLA1, PRDX1, HNRNPA3, CIRBP, HSPA8, PIP5K1C, RPL5, ARF6, CDIPT, ERBIN, VPS26A, TOMM34, SLC25A3, BID, SYPL1, NSUN4, MRPL41, UBE2J1, PITRM1, CYB5R3, MYH9, MGST3, QPCTL, TCP1, TIMM44, PDCD10, CHI3L1, TSG101, NADK2, FASN, RPS4X, SLC25A40, POLDIP2, SF3A2, MRPS27, TMEM106B, NAP1L1, RPL14, COX4I1, NUP35, MRPL48, SPCS3, EMC1, DHX15, VASP, RPS14, GLIPR2, MMP14, FAU, LAT2, STIM1, PEBP1, COPE, SYNGR1, FDPS, ALDH6A1, BCAT2, ADAM17, ABCD3, TFRC, SEC22B, OS9, SYNE1, COQ5, TMED1, UQCRC1, SPNS1, CD58, PLA2G15, ATP2B1, PPA2, ABCD1, PTPRC, TOR1AIP2, DHRS4, SLC4A7, SLC3A2, JAK1, LRRC8A, H3-7, SLC35A4, POR, MRPL4, SLC75A1, GAA, WIPF1, VTI1A, SLC25A1, DAGLB, BCAP29, EEF2, EXOC3, RAB9A, S100A4, CLIC1, SLC25A44, RAB32, ERGIC3, HK1, RPL15, MRRF, MRPS9, ARPC3, CYTH4, FUCA2, ATP1B3, H6PD, PRDX5, MRPL17, STXBP3, PRKAR2A, GSR, PXMP2, CCT3, ECM1, CHMP6, VPS45, B4GALT3, RAP1A, FABP5, VKORC1L1, TPM4, VPS26B, GAPDH, TWF2, THEM6, RPL36, EVI2B, ERAP1, LAIR1, M6PR, CD276, MRPL23, USE1, ERLEC1, PSME1, BCS1L, PPP1CC, NFU1, ATP5IF1, PEX14, MRPL19, ACOT9, RAB7B, MRPL14, SH3BGRL3, PDK1, CCT4, GPX1, MTCH2, RAB39A, B4GALT1, NT5E, ATP5MF-PTCD1, CCT7, ERP44, FAR1, TMEM126A, CHMP1B, ETF1, ACSL4, NIPSNAP3A, TRAM1, NPC2, EIF4A1, MFF, DDAH1, CTNND1, AGK, GRPEL1, TRIM28, TCERG1, ASS1, LIMA1, YWHAQ, HNRNPDL, LAMP2, PIGS, CRAT, CHTOP, RAB1A, ITGB1, ACADS, SLC30A9, GPX7, RPL18A, TM9SF3, MLEC, RHOG, IARS1, PON2, BAX, SEPTIN7, DIABLO, GNA15, PMPCB, ALDOA, RALY, VMA12, MAP4, RPL28, DHRS9, NIPSNAP2, RANBP2, FAM20B, PEX16, MELTF, TXNRD2, CHMP4B, ARSA, GRHPR, IKBIP, ILF2, DEGS1, ABCB10, AAAS, FBL, STX18, RNPS1, GGH, ENG, GNA13, SFPQ, LYRM7, MRPS10, LAMTOR4, LAT, SRP14, TAGLN2, LNPEP, SNRPA, CTSL, PSMD11, GRB2, BRI3BP, ATP6V1G1, ITGB5, SRPRB, YIF1A, GLS, AIMP1, WARS2, TAOK3, MIA2, FRMD8, RPS11, TMEM165, RAB29, RPL23, TOP2B, HSPB1, GCDH, LMAN2, YIF1B, RGS19, ATP13A1, PARK7, BAIAP2, RAN, CNPY3, NDUFA13, AK4, RPL8, ANO6, FUT8, ST14, SPN, PACSIN2, ACAD9, RPL18, DYNC1H1, MTX1, NONO, ACAT1, RPL7A, ARL6IP5, ERH, RPL32, EBP, CHCHD3, MRPL40, BCL2, TPD52, LAP3, MRPS25, ITGA4, YARS2, PDLIM2, WARS1, HTATIP2, MCCC2, NT5DC2, ACTR3, TMX3, GNAS, DNAJC11, CLTB, HSP90AA1, BCKDK, TPBG, RGCC, ACSL3, RPS16, GOLT1B, SLC39A11, TBXAS1, ARL15, MYO1G, TMED5, FKBP7, GOLM2, VAPB, DCXR, TUBB, IFI30, SIRT3, APRT, ARGLU1, CD9, SSR1, MTSS1, AK3, MESD, SLC27A3, SPRY2, RAB8B, ATAD3A, DAG1, PAG1, ARPC5, MYL9, SMARCE1, UQCC1, SERPINI1, MRPL18, S100A10, C5AR1, SLC25A13, SH3KBP1, ATP6V1C1, PTDSS1, LMNA, OPA1, GNG5, STX6, ACO2, RAB27A, HNRNPK, UBA1, PIGK, SCARB1, MRPS26, PGD, TMEM70, SMARCC2, STING1, STUB1, TMCO1, TXNDC12, MAX, ZDHHC5, BAK1, APOL2, SDC2, PIGT, MRPL2, SF3B3, STARD3NL, MT-CO2, TIMM50, CHTF8, DYNC1I2, MRPL46, RPL11, HADH, TOMM40, AARS2, PLEKHO2, GSTK1, CHMP5, TPT1, LAMP1, SCCPDH, YIPF5, EIF4G1, UBXN4, PDAP1, DGLUCY, RPL27, H1-3, GOLGA5, REEP3, CAP1, AHSA1, RNASE2, SLC7A5, DLD, ARPC1B, LGALS1, RNF170, NUCLEOLIN, ETFB, RPL9, KIAA2013, MRPL24, NUDT19, DHRS7B, HCLS1, MRPL28, IBA57, RPS29, HDHD5, VMA22, ESYT2, GDI2, SLC2A5, UBAC2, DAP3, NSDHL, DNAJC5, MANF, DPP7, TMEM177, POLR2E, ITGAX, DHX30, SMARCB1, SMIM20, ALDOC, SELENOS, CYP51A1, PARVA, TLN1, TMOD3, HADHA, DARS1, ACTN1, CD63, SND1, MIA3, ATP2A2, ALDH1B1, FTH1, HEBP1, RPTOR, DAB2, DDX6, LMAN1, CLIC4, COX5A, MRPL37, TMEM65, DERL1, ATP5PO, HACD3, ICAM1, TMEM68, EZR, TRA2B, EIF2S1, TMEM51, RABL3, ATP6V0D1, ECHS1, RPS8, ARHGEF2, ACP3, GFM1, SDHA, HM13, IARS2, PSMB2, PPP1CA, RDX, KCTD12, CCT6A, RMND1, PLCB2, BSG, SEC11A, PGRMC2, G3BP2, DNAJC8, TRAF3IP3, GMFG, CYBC1, CYFIP1, APLP2, SLC25A10, RPS3A, PMPCA, YWHAE, RPS27, UQCRC2, GNAI3, OSBPL8, COQ8A, AK2, RAB3D, PRKCSH, PDSS2, SNX2, DOCK11, STT3A, COL18A1, RAB14, SPRYD7, RRBP1, TOR1A, FCER1G, VAMP7, B2M, PDIA5, ENO2, NDUFS1, MTERF3, PCCA, CDK5RAP3, GLA, STX11, SLC25A5, TMEM192, HMOX2, MSR1, EPHX1, ELAVL1, TIMM17B, FH, TMX1, TM9SF4, WDR1, KCNAB2, DNASE1L1, ADPGK, FMNL1, TAP1, SQLE, MAN2B1, CTSB, STX5, POFUT1, GPI, GALNT7, AP2A1, CPVL, TMED9, RPS18, ALDH2, HADHB, NACA, CYBB, SNTB1, NAPA, STXBP2, TTYH3, LDHA, MRPL13, COA7, CTSZ, NAP1L4, CDC42
Column: pone.0284026.s005.xlsx-Total_Proteins_Found_in_M_2of3-S2_Table_Leishmania-induced_autophagosome-associated_proteins_M
Caption: materials and methods. After filtering, 1787 proteins were identified as constituents of Leishmania-infected autophagosomes (**S2 Table**)  Leishmania-induced autophagosome-associated proteins (M).(XLSX)  Click here for additional data file

Genes (56): LAPTM5, CTSZ, ITGB7, MARCKSL1, ANPEP, CTSB, SLAMF8, ITGB2, CTSS, NIBAN2, PTGS1, F11R, DAP3, EVI2B, ALDH1B1, ALDH18A1, ALDH2, TFAM, LASP1, LRPPRC, CD109, GPC4, LIPA, ANXA6, MRPS9, GLG1, SQSTM1, PNPT1, TFB2M, ITGAX, ITGAM, TLN1, MBP, PPT1, EVL, ILK, MRPS23, AK4, FTL, MYO1E, HLA-B, CD9, EHD4, HINT2, COXFA4, SOD2, STMN1, ASPH, TPP1, MMAB, S100A10, TST, PACSIN2, HM13, CD70, CTSD
Column: pone.0284026.s007.xlsx-Sheet2-S4_Table_Significantly_modulated_autophagosome-associated_proteins_in_Leishmania-infected_M_compared_to_starved_H_dTHP-1
Caption: Significantly modulated autophagosome-associated proteins in Leishmania-infected (M) compared to starved (H) dTHP-1.(XLSX)  Click here for additional data file

Paper: PMC10081754
